Source: Rummagene, which extracts columns of genes from supplementary tables. Genes are given as human symbols even where the study used another organism, and not in the table's order.

Genes (14): ABCG2, CYP2C19, CYP2B6, CYP1A2, ABCC3, CYP3A4, AHR, NR1I2, SLC15A1, CYP2D6, CYP1A1, CYP2C9, SLCO2B1, VDR
Column: 13287_2023_Article_3629.nxml-Table_3-Gene_Symbole

Paper: PMC10792855
